Paper: PMC11459193
Source: Rummagene, which extracts columns of genes from supplementary tables. Genes are given as human symbols even where the study used another organism, and not in the table's order.

Column: pnas.202402983.nxml-Table_2-Gene
Genes (18): SERPING1, CXCL11, PRLR, IDO1, NEURL3, APOBEC3B, HESX1, IFITM3, APOBEC3A, OTOF, BCL2L14, CCL8, BATF2, ERICH3, MSR1, CXCL10, EPHB2, SIGLEC1
